Source: Rummagene, which extracts columns of genes from supplementary tables. Genes are given as human symbols even where the study used another organism, and not in the table's order.

Genes (100): ANGPTL4 GTPBP2 IQGAP1 HILPDA NDRG1 ATF4 NARS1 ITGB3 SLC6A8 SH2D2A SHB ESM1 ADM DECR1 BHLHE40 EPS8 FLT4 SERPINE1 BCAR1 FOXJ1 HNRNPL QSOX1 SLC2A3 MAPK6 NAMPT ITGA9 FLT1 CCN2 PDE4B ANKRD17 DDIT4 CEBPB EPAS1 UBIAD1 VTN DDIT3 AKT3 PAM ITGA1 SHC2 MAP3K13 PLOD2 SLC7A5 DUSP16 LYVE1 ELAVL1 LDHA S1PR3 INSIG2 NCK1 SEMA3F MAFF BNIP3 FGF5 YBX1 NRP2 YBX3 ADAMTS1 PRKCD GPC1 PPARD PTPN12 THBD ST3GAL1 KLF10 TMEM14B DNAJB1 CEBPG IL27 PDE8A VEGFC G0S2 FOSL2 CD2AP EPHB2 POLA1 HIF1A PRRG4 SOCS3 HDAC7 STC1 PTK2B HES1 ZNF34 TNXB NRP1 PGF YES1 ROCK1 SPARC VEGFB IGFBP7 VPS35 P4HA1 U2AF1 KDR S1PR1 NEDD4 THBS1 CRYAB
Column: ncomms14583-s4.xlsx-Top100-genes_VEGF-Hsapiens-Unnamed_1
Caption: Supplementary Data 1Lists of potential VEGF regulators - generated by Cytoscape. First excel sheet: 100-top ranked genes as potential VEGF regulators in Homo sapiens. Second Excel sheet: 100-top ranked genes as potential VEGF regulators in Mus musculus

Genes (100): COL4A1 PLCG2 NOS3 NAV3 STC2 GPC1 RASA1 ADGRL4 SHC1 VEGFD GCNT2 VEGFA FGF9 NCK1 KCNJ4 PODXL ERG MCTP2 CLEC1A KDR NRP2 SRPK1 CLEC14A ANGPT1 CD2AP HEY2 ECSCR PTK2B SHC2 MAPK3 HGF LDLR AKAP12 SPAG4 NRP1 PTK2 ROBO4 S1PR3 VEGFB VEGFC NEDD4 PTPN11 APOLD1 CRK PIK3R1 PDGFD IGFBP3 RGS9 CHRNE THSD7A WNT2 DLL4 CDH5 ADGRF5 PDGFC SHC4 PIK3CA YES1 PLCG1 SPTBN1 EIF2AK3 RGS5 ATR CHRM4 CBL HEG1 INPP5A GJA5 PTPRB KCNJ8 AKT3 GRB2 MMRN2 SV2C ESM1 LDB2 USP53 PTPRJ ANGPT2 S1PR1 STAT1 HCK CALCRL ITGA6 CYYR1 MYCT1 FAM124B EPHA7 LGR5 PDGFB PGF CRKL GHRH ZNF792 FZD7 EMCN ESAM EPAS1 CTNNB1 ETS1
Column: ncomms14583-s6.xlsx-Top100-genes_Flt1-Hsapiens-Unnamed_1
Caption: Supplementary Data 3Lists of potential Flt1 regulators - generated by Cytoscape. First excel sheet: 100-top ranked genes as potential Flt1 regulators in Homo sapiens. Second Excel sheet: 100-top ranked genes as potential Flt1 regulators in Mus musculus

Paper: PMC5343469
